Paper: PMC6551324
Source: Rummagene, which extracts columns of genes from supplementary tables. Genes are given as human symbols even where the study used another organism, and not in the table's order.

Column: v1.xml-Table_1-Day_2_Post-PH
Genes (14): EGR1, EP300, FOXO4, IRF3, IRF6, IRF7, JUN, MTA1, RB1, SMAD2, SMAD4, SPI1, TCF3, THRAP3

Column: v1.xml-Table_1-Unnamed_2
Genes (12): CLOCK, E2F1, GATA2, HNF1A, HNF4A, MED1, NFIC, NFIX, PPARGC1A, SMAD7, TAF4, ZBTB20

Column: v1.xml-Table_2-Day_5_Post-PH
Genes (7): ANKRD42, CCND1, EP300, PLAG1, SMAD2, SNAI2, TRIM24

Column: v1.xml-Table_2-Unnamed_2
Genes (13): BCL6, EBF1, HNF1A, HNF4A, IRF7, NCOA2, NFIX, PPARGC1A, PPARGC1B, SIRT2, SREBF1, SREBF2, ZEB1
